Paper: PMC11000185
Gene lists read by software from the paper's tables and supplementary files (Rummagene). Names were converted to human gene symbols, whatever the organism studied; row order is not kept.

Column: main.nxml-Table_3-Gene1
Genes (6): IL1B, NFKB1, IL10, GAPDH, IFNG, TNF
